Gene lists read by software from the paper's tables and supplementary files (Rummagene). Names were converted to human gene symbols, whatever the organism studied; row order is not kept.

Genes (8): FBP1, GAMT, HPRT1, GYS1, G6PC2, GYS2, GATM, PYGL
Column: fphys-14-1079638.nxml--Target
Caption: manufacturer’s protocol (PCRBIOSYSTEMS, London, United Kingdom). Relative mRNA expression was evaluated using gene-specific primers (**Table 1**)  Primers used for real-time PCR gene expression analysisAGATGAMTGYS1GYS2PYGLFBP1G6PC2HPRTβ-actin

Paper: PMC9902709
